Gene lists read by software from the paper's tables and supplementary files (Rummagene). Names were converted to human gene symbols, whatever the organism studied; row order is not kept.

Genes (2234): A1BG, A2M, AAAS, AARS1, AARS2, AASDHPPT, ABCB8, ABCD3, ABCE1, ABHD11, ABHD12, ABHD14B, ABHD16A, ABHD5, ABI3BP, ABLIM1, ABR, ACAA1, ACACA, ACAD9, ACADS, ACADSB, ACADVL, ACAP2, ACAT2, ACBD3, ACLY, ACO1, ACO2, ACOT9, ACOX1, ACOX3, ACP2, ACSF2, ACSL3, ACSS1, ACSS3, ACTA2, ACTB, ACTBL2, ACTL6A, ACTL7B, ACTN1, ACTN4, ACTR1A, ACTR1B, ACTR2, ACTR3, ACTR3B, ADAR, ADH1A, ADH1B, ADH5, ADI1, ADIPOQ, ADK, ADRM1, ADSL, AEBP1, AGA, AGK, AGMAT, AGO1, AGO2, AGPAT3, AGPS, AGR2, AGT, AHCY, AHNAK, AHNAK2, AHSA1, AHSG, AIF1, AIMP1, AIMP2, AK2, AK3, AKAP1, AKAP12, AKR1A1, AKR1B1, AKR1C1, AKR1C2, AKR7A2, ALCAM, ALDH16A1, ALDH18A1, ALDH1B1, ALDH1L2, ALDH4A1, ALDH7A1, ALDH9A1, ALG5, ALOX5, ALPL, AMBP, AMPD3, ANK1, ANKFY1, ANO6, ANP32A, ANP32B, ANP32E, ANPEP, ANXA11, ANXA2, ANXA4, ANXA5, ANXA6, ANXA7, AOC2, AOC3, AP1B1, AP1G1, AP1G2, AP1M1, AP1M2, AP2A1, AP2A2, AP2B1, AP2M1, AP3B1, AP3D1, AP3M1, AP3S1, APBA1, APBB3, APC2, APCS, APEH, APEX1, API5, APIP, APMAP, APOA1, APOB, APOBR, APOC3, APOD, APOE, APOL2, APOO, APOOL, APP, APPL1, APPL2, APRT, AQR, ARCN1, ARF4, ARF5, ARFGAP1, ARFGAP3, ARFGEF2, ARFIP1, ARFIP2, ARG2, ARHGAP1, ARHGAP17, ARHGAP32, ARHGAP35, ARHGAP45, ARHGDIA, ARHGDIB, ARHGEF2, ARHGEF6, ARL1, ARL3, ARL6IP1, ARL6IP5, ARMCX3, ARPC1A, ARPC1B, ARPC2, ARPC3, ARPC4, ASAH1, ASB18, ASCC2, ASL, ASMTL, ASPH, ASPN, ATAD1, ATAD3A, ATG7, ATIC, ATL2, ATL3, ATOX1, ATP12A, ATP13A1, ATP1A1, ATP1B1, ATP1B3, ATP2A1, ATP2A2, ATP2A3, ATP2B1, ATP5F1A, ATP5F1C, ATP5IF1, ATP5MF, ATP5MG, ATP5PB, ATP5PD, ATP5PO, ATP6AP1, ATP6V0A1, ATP6V0D1, ATP6V1A, ATP6V1B1, ATP6V1B2, ATP6V1C1, ATP6V1E1, ATP6V1H, ATP7B, ATXN10, ATXN2L, AUTS2, AZGP1, B4GALT1, BAG3, BAG5, BAG6, BAIAP2, BANF1, BASP1, BAX, BCAP31, BCKDHB, BCKDK, BCLAF1, BCR, BCS1L, BDH1, BID, BIN1, BIN2, BIVM, BLMH, BLTP3B, BLVRA, BLVRB, BMP8A, BOP1, BPNT1, BRD7, BRIX1, BRK1, BROX, BST2, BTBD2, BTD, BTF3, BTF3L4, BUB3, BZW1, BZW2, C1QB, C1QC, C1R, C2, C3, C4BPA, C5, C6, C7, C8B, C8G, C9, CA1, CAB39, CACYBP, CALB2, CALR, CAMK2A, CAMK2B, CAMK2D, CAND1, CANX, CAP1, CAPG, CAPN1, CAPN2, CAPRIN1, CAPZA1, CAPZA2, CAPZB, CARM1, CARS1, CARS2, CASK, CASP3, CASZ1, CAV1, CAVIN1, CAVIN2, CAVIN3, CBR1, CBR3, CBX1, CBX3, CBX5, CCAR1, CCAR2, CCDC47, CCDC50, CCDC6, CCDC71, CCDC80, CCDC87, CCNK, CCT2, CCT3, CCT4, CCT5, CCT6A, CCT6B, CCT7, CD109, CD14, CD163, CD1A, CD34, CD44, CD63, CD74, CD9, CDC37, CDC42, CDC42EP4, CDH1, CDH11, CDH5, CDIPT, CDK1, CDKN2AIP, CDS2, CETN2, CFAP97, CFB, CFL1, CGN, CHD3, CHD4, CHERP, CHID1, CHMP2A, CHORDC1, CILP, CIRBP, CISD1, CISD2, CKAP4, CKAP5, CKB, CLCN2, CLEC3B, CLIC1, CLIC4, CLINT1, CLK4, CLPB, CLPP, CLPTM1, CLPTM1L, CLPX, CLTB, CLTC, CMA1, CMAS, CMBL, CMPK1, CNDP2, CNN2, CNN3, CNOT1, CNOT11, CNOT12, CNPY2, COASY, COBLL1, COG3, COG7, COL12A1, COL15A1, COL18A1, COL1A1, COL1A2, COL21A1, COL22A1, COL2A1, COL3A1, COL4A1, COL4A2, COL4A3, COL4A4, COL4A6, COL5A2, COL5A3, COL6A1, COL6A2, COL6A3, COL9A2, COLGALT1, COMP, COMT, COPA, COPB1, COPB2, COPE, COPG1, COPS2, COPS3, COPS4, COPS5, COPS6, COPS8, COPZ1, CORO1A, CORO1C, COTL1, COX4I1, COX5A, COX5B, COX6B1, COX6C, COX7A2, CP, CPA3, CPN2, CPNE3, CPOX, CPPED1, CPSF6, CPSF7, CPT1A, CPT2, CRABP2, CRAT, CRIP1, CRK, CRKL, CRTAP, CRYAB, CRYL1, CRYZ, CS, CSDE1, CSE1L, CSK, CSNK2A1, CSNK2B, CSTB, CSTF1, CTBP1, CTNNA1, CTNNB1, CTNND1, CTPS1, CTSA, CTSB, CTSD, CTSL, CUL2, CUL3, CUL4A, CUL4B, CUL5, CWC22, CYB5A, CYB5R1, CYB5R2, CYB5R3, CYBA, CYC1, CYCS, CYP24A1, CYRIA, DAB2, DAB2IP, DAD1, DAG1, DAP3, DARS1, DARS2, DAZAP1, DCAF7, DCHS1, DCN, DCPH1, DCPS, DCTN1, DCTN2, DCTPP1, DCUN1D1, DCXR, DDAH2, DDB1, DDOST, DDRGK1, DDX1, DDX17, DDX18, DDX19A, DDX21, DDX23, DDX24, DDX39A, DDX3X, DDX42, DDX46, DDX6, DECR1, DEF6, DEK, DERA, DERL1, DES, DHCR24, DHRS2, DHRS7, DHX15, DHX16, DHX29, DHX9, DIABLO, DIAPH1, DIP2B, DIS3, DLAT, DLC1, DLD, DLG1, DMRT2, DNAH14, DNAJA1, DNAJA2, DNAJB1, DNAJB11, DNAJB2, DNAJC10, DNAJC13, DNAJC3, DNAJC7, DNAJC8, DNHD1, DNM1, DNM1L, DNM2, DNPEP, DOCK7, DPM1, DPP3, DPP4, DPP7, DPP9, DPT, DPYD, DPYSL2, DPYSL3, DRG2, DSC2, DSP, DSTN, DTX3L, DUSP23, DUSP3, DUT, DYNC1H1, DYNC1I2, DYNC1LI1, DYNC1LI2, DYNLT1, DYRK3, DYSF, EBNA1BP2, ECH1, ECI1, ECI2, ECPAS, EDC4, EDF1, EEA1, EEF1A1, EEF1A2, EEF1E1, EEF2, EFEMP1, EFHD1, EFHD2, EFTUD2, EHD1, EHD2, EHD4, EIF2AK2, EIF2B1, EIF2B2, EIF2S1, EIF2S2, EIF2S3, EIF3A, EIF3B, EIF3D, EIF3E, EIF3F, EIF3G, EIF3H, EIF3I, EIF3K, EIF3L, EIF3M, EIF4A3, EIF4E, EIF4G1, EIF4G2, EIF4G3, EIF5, EIF5B, EIF6, ELAC2, ELAPOR1, ELAVL1, ELMO1, ELMO2, ELP2, EMC1, EMD, EMILIN1, EMILIN2, EML2, EML4, ENAH, ENO1, ENO2, ENPP1, EPB41L3, EPCAM, EPHX1, EPPK1, EPRS1, ERAP1, ERCC6L, ERGIC1, ERH, ERLIN1, ERLIN2, ERMP1, ERO1A, ERP29, ERP44, ESD, ESRP1, ESYT1, ESYT2, ETF1, ETHE1, EVL, EWSR1, EXOC2, EXOC3, EXOSC10, EZR, F11R, F13A1, F13B, FAAH, FABP4, FADD, FAF1, FAF2, FAM114A2, FAM120B, FAM162A, FAM3C, FAM91A1, FANCM, FAP, FARSA, FARSB, FASN, FASTK, FAT2, FBL, FBLN2, FBLN5, FBN1, FBP1, FCGRT, FCN1, FDPS, FDXR, FEN1, FERMT2, FERMT3, FGA, FGB, FGF2, FGG, FH, FHL1, FHL2, FKBP10, FKBP11, FKBP15, FKBP1A, FKBP2, FKBP3, FKBP4, FKBP5, FLII, FLNA, FLNB, FLNC, FLOT1, FLOT2, FMN1, FMNL1, FN1, FN3KRP, FNBP1, FNBP1L, FNTA, FRRS1L, FSCN1, FUBP1, FUBP3, FUCA1, FUCA2, FURIN, FUS, FXR1, G3BP1, G3BP2, G6PD, GAA, GAK, GALE, GALK1, GALM, GALNS, GALNT6, GALNT7, GANAB, GAPDH, GART, GATAD2A, GATAD2B, GATD3, GATM, GBA1, GBA2, GBF1, GBP1, GBP2, GBP5, GC, GCDH, GCN1, GDI1, GDI2, GET3, GFM1, GFPT1, GFUS, GGCT, GGH, GGT5, GHITM, GIMAP4, GIT2, GLB1, GLG1, GLRX, GLRX3, GLS, GLUD1, GLYR1, GM2A, GMDS, GMIP, GMPPA, GMPS, GNA11, GNA13, GNAI1, GNAI2, GNAI3, GNAQ, GNB1, GNPAT, GNPDA1, GNS, GOLGA2, GOLGA3, GOLGA5, GOLGB1, GOLIM4, GOLPH3, GOLPH3L, GOLT1B, GOPC, GORASP2, GOSR1, GOT1, GPD1, GPD2, GPI, GPR179, GPRC5A, GRB2, GRHL1, GRK2, GRWD1, GSPT1, GSPT2, GSR, GSS, GSTK1, GSTM3, GSTO1, GSTP1, GSTT1, GTF2F2, GTF2I, GTPBP4, GYG1, H1-1, H1-10, H1-5, H2AC1, H2AZ2, H2BC1, H2BC3, H3-4, H3C3, H3C7, H3C8, H4C14, H4C15, H6PD, HACD3, HACL2, HADHA, HADHB, HAGH, HARS1, HAT1, HAX1, HBB, HBD, HCFC1, HDAC1, HDAC2, HDGFL2, HDHD2, HDHD3, HDHD5, HDLBP, HEATR1, HEBP1, HEBP2, HECTD3, HEXA, HEXB, HGS, HIBCH, HID1, HINT2, HK1, HK2, HK3, HLA-A, HLA-B, HLA-C, HLA-DPB1, HLA-DQA2, HLA-DQB1, HLA-DRA, HM13, HMCN1, HMGB1, HMGB2, HMGN1, HMMR, HMOX1, HMOX2, HNRNPA0, HNRNPA1, HNRNPA1L2, HNRNPA2B1, HNRNPA3, HNRNPAB, HNRNPC, HNRNPD, HNRNPDL, HNRNPF, HNRNPH1, HNRNPH2, HNRNPL, HNRNPM, HNRNPR, HNRNPU, HNRNPUL1, HOOK2, HOXA4, HOXB4, HP, HP1BP3, HPCA, HPN, HPR, HPRT1, HPX, HRAS, HRG, HS1BP3, HSBP1, HSD17B10, HSD17B11, HSD17B12, HSD17B4, HSP90AA1, HSP90AB1, HSPA1L, HSPA2, HSPA4, HSPA5, HSPA6, HSPA9, HSPB6, HSPBP1, HSPD1, HSPH1, HTATIP2, HTRA1, HUWE1, HYOU1, IARS1, IARS2, ICAM1, IDE, IDH1, IDH2, IDH3B, IER3IP1, IFI16, IFI30, IFI35, IFIT1, IFIT3, IGF2R, IGFALS, IGSF3, IKBKB, ILF2, ILK, IMMT, IMPDH1, IMPDH2, INA, INF2, INPP4B, INPP5D, IPO11, IPO4, IPO5, IPO7, IPO9, IQGAP1, IQGAP2, IRF2BP1, IRF2BP2, IRF2BPL, ISG15, ISOC1, ISOC2, IST1, ITGA5, ITGA6, ITGAM, ITGAV, ITGAX, ITGB2, ITGB5, ITIH1, ITIH2, ITIH3, ITPA, ITPKA, ITPR2, IVD, JAGN1, JAK1, JUP, KARS1, KATNA1, KCTD12, KDM1A, KDM6B, KHSRP, KIF3A, KIF3B, KIF5A, KIF5B, KLC1, KNG1, KPNA1, KPNA2, KPNA3, KPNA4, KPNB1, KRAS, KRT1, KRT10, KRT13, KRT14, KRT16, KRT17, KRT19, KRT6A, KRT7, KRT75, KRT79, KRT8, KRT9, KYAT3, LACTB, LAMA4, LAMB1, LAMB2, LAMC1, LAMP1, LAMTOR1, LAP3, LARP1, LARP4, LARS1, LBP, LBR, LCMT1, LCP1, LCP2, LDHA, LDHB, LEMD2, LETM1, LGMN, LIPA, LIPE, LMAN1, LMAN2, LMF2, LMNB1, LONP1, LPCAT1, LPCAT3, LPXN, LRATD2, LRBA, LRG1, LRP1, LRPPRC, LRRC15, LRRC27, LRRC47, LRRC59, LSM14A, LSM2, LSM4, LSP1, LSS, LTA4H, LTF, LUC7L2, LUC7L3, LUM, LYPLA1, LYPLAL1, M6PR, MACF1, MACROH2A2, MAGED2, MAGOHB, MAGT1, MAN1B1, MAN2A1, MAN2B1, MANF, MAOB, MAP1B, MAP1S, MAP2K1, MAP2K2, MAP2K4, MAP7D1, MAPK1, MAPK3, MAPRE1, MAPT, MARCKS, MAT2A, MAT2B, MAVS, MBIP, MBOAT7, MCAM, MCCC1, MCCC2, MCM2, MCM3, MCM4, MCM5, MCM6, MCM7, MCTS1, MDH1, MDH2, ME2, METAP2, METTL13, METTL3, MFAP1, MFGE8, MFSD8, MGAT1, MGLL, MGST1, MGST3, MIA2, MIA3, MIB2, MICAL1, MLEC, MMP14, MMP2, MMRN2, MMS19, MMUT, MNDA, MOB1A, MOGS, MOV10, MPHOSPH9, MPI, MPST, MRC1, MRC2, MRE11, MRI1, MRPL13, MRPL38, MRPL4, MRPS22, MSH2, MSH6, MSN, MT-ND1, MTA2, MTAP, MTCH1, MTCH2, MTDH, MTHFD1, MTMR7, MTX2, MUC1, MUC5B, MVP, MX1, MX2, MXRA5, MYADM, MYBBP1A, MYBPC1, MYCT1, MYDGF, MYH11, MYH9, MYL6, MYL6B, MYL9, MYO1A, MYO1B, MYO1D, MYO1E, MYO1F, MYO6, MYO9A, MYO9B, MYOF, MZB1, NAA15, NAA50, NACA, NAE1, NAGA, NAGK, NAMPT, NANOS3, NANS, NAPA, NAPRT, NARS1, NASP, NAT1, NAT10, NCBP1, NCDN, NCEH1, NCF4, NCKAP1, NCLN, NCOA5, NCSTN, NDRG1, NDUFA13, NDUFA7, NDUFA9, NDUFB11, NDUFB4, NDUFS1, NDUFS2, NDUFS3, NDUFV1, NDUFV2, NECAP2, NEK9, NELFB, NELFCD, NENF, NES, NFKB1, NFKB2, NFU1, NHERF1, NHERF2, NHLRC2, NIBAN1, NIBAN2, NID1, NID2, NIF3L1, NIPSNAP1, NIPSNAP2, NIPSNAP3A, NIT1, NIT2, NLN, NME1, NME2, NME3, NMI, NMT1, NNMT, NNT, NOA1, NOL3, NOLC1, NONO, NOP14, NOP2, NOP58, NOTCH3, NPC1, NPEPPS, NPLOC4, NPM1, NPR1, NQO1, NQO2, NRDC, NSF, NSFL1C, NSUN2, NT5C, NT5C2, NT5DC1, NTPCR, NUBP2, NUCB1, NUCLEOLIN, NUDC, NUDCD1, NUDCD3, NUDT21, NUMA1, NUP133, NUP153, NUP155, NUP160, NUP205, NUP210, NUP214, NUP35, NUP50, NUP54, NUP62, NUP85, NUP93, NUP98, NUTM1, NYNRIN, OAS1, OAS2, OAS3, OAT, OGA, OGDH, OGFR, OGN, OGT, OLA1, OLFML3, OMD, OPA1, OPTN, OR51F2, ORM1, ORM2, OSBP, OSBPL8, OSTF1, OTUB1, OTUD6A, OXCT1, P3H1, P3H3, P4HA1, P4HA2, P4HB, PA2G4, PABPC1, PABPC4, PACSIN2, PADI2, PAFAH1B2, PAFAH1B3, PAICS, PAIP1, PAK1, PAK2, PALLD, PALM, PALMD, PAPSS1, PAPSS2, PARP1, PARP10, PARP14, PARP4, PARP9, PCBP1, PCBP2, PCCA, PCDH1, PCK2, PCMT1, PCNA, PCNT, PCOLCE, PCYOX1, PCYT1A, PDCD10, PDCD11, PDCD6IP, PDE12, PDIA3, PDIA4, PDIA5, PDIA6, PDK3, PDLIM1, PDLIM5, PDLIM7, PDPR, PDXDC1, PEDS1-UBE2V1, PEF1, PEX14, PEX19, PFDN2, PFKL, PFKM, PFN1, PGAM1, PGAM5, PGD, PGK1, PGLS, PGM1, PGM2, PGM3, PGRMC2, PHB1, PHB2, PHGDH, PI16, PI4KA, PICALM, PIF1, PIGN, PIGS, PIGT, PIP, PIP4K2A, PIP4K2C, PITHD1, PITPNA, PITPNB, PITPNM2, PITRM1, PKM, PKN1, PKP3, PLAA, PLBD2, PLCB3, PLCL2, PLD3, PLEC, PLEK, PLEKHA4, PLIN1, PLIN2, PLIN3, PLIN4, PLOD1, PLOD3, PLP2, PLS1, PLS3, PLXNB2, PML, PMM2, PMPCA, PMPCB, PMVK, PNN, PNP, PNPT1, POFUT1, POLDIP3, POLR2A, POLR2B, POLR2G, POLR3A, POR, POSTN, POTEE, POTEF, POTEI, POTEJ, PPA1, PPA2, PPAT, PPCS, PPIB, PPIF, PPIL1, PPIL3, PPL, PPM1G, PPME1, PPOX, PPP1CA, PPP1R12C, PPP1R1B, PPP1R9B, PPP2CA, PPP2R1A, PPP2R2A, PPP2R5A, PPP2R5D, PPP3CA, PPP5C, PPP6C, PPP6R3, PPRC1, PPT1, PRAF2, PRCP, PRDX1, PRDX4, PRDX5, PRDX6, PREP, PRKAA1, PRKACA, PRKAG1, PRKAR1A, PRKAR2B, PRKDC, PRKRA, PRMT1, PRMT5, PRP4K, PRPF19, PRPF31, PRPF4, PRPF40A, PRPF6, PRPF8, PRPS1, PRPSAP1, PRPSAP2, PRRC1, PRSS1, PRSS35, PRUNE1, PSAP, PSMA1, PSMA2, PSMA3, PSMA4, PSMA5, PSMA6, PSMA8, PSMB1, PSMB10, PSMB2, PSMB3, PSMB4, PSMB5, PSMB6, PSMB7, PSMB8, PSMB9, PSMC1, PSMC2, PSMC3, PSMC4, PSMC5, PSMC6, PSMD1, PSMD10, PSMD11, PSMD12, PSMD13, PSMD14, PSMD2, PSMD3, PSMD4, PSMD5, PSMD6, PSMD7, PSMD9, PSME1, PSME2, PSME3, PSMF1, PSPC1, PTBP3, PTGES2, PTGES3, PTGFRN, PTGIS, PTGR1, PTK7, PTPA, PTPN1, PTPN11, PTPN12, PTPN23, PTPN6, PTPRC, PTPRD, PTRH2, PUDP, PUF60, PURB, PXDN, PYCARD, PYCR1, PYCR2, PYCR3, PYGB, PYGL, QPRT, QSOX1, RAB10, RAB11A, RAB13, RAB14, RAB18, RAB1A, RAB1B, RAB21, RAB25, RAB2A, RAB31, RAB35, RAB43, RAB5A, RAB5C, RAB6A, RAB7A, RAB8A, RABL3, RAC1, RAC2, RAD18, RAD23A, RAE1, RAI14, RALB, RALY, RAN, RANBP17, RANBP2, RANBP3, RANGAP1, RAP1A, RAP1B, RAP2B, RARS1, RAVER1, RBBP4, RBBP7, RBM10, RBM12, RBM14, RBM25, RBM39, RBM47, RBM4B, RBM8A, RBP1, RBP4, RCC1, RCC2, RCN2, RCOR1, RECQL, REEP5, REEP6, RENBP, RER1, RFC2, RHBDF2, RHOA, RHOG, RHOV, RIC8A, RIGI, RING1, RMDN1, RMDN3, RNF213, RNGTT, RNH1, RNMT, RNPEP, RO60, ROCK2, RPA1, RPA2, RPA3, RPL10A, RPL10L, RPL11, RPL12, RPL13, RPL14, RPL15, RPL18, RPL19, RPL22, RPL24, RPL26L1, RPL27, RPL28, RPL30, RPL32, RPL34, RPL35A, RPL36, RPL38, RPL4, RPL6, RPL7, RPL7A, RPL8, RPL9, RPLP0, RPN1, RPN2, RPRD1B, RPRD2, RPS10, RPS14, RPS15, RPS15A, RPS16, RPS18, RPS19, RPS21, RPS24, RPS25, RPS27, RPS27L, RPS4X, RPS5, RPS6, RPS6KA1, RPS6KA2, RPS6KA5, RPS7, RPS9, RRBP1, RRP12, RRS1, RSAD1, RSF1, RSL1D1, RTCB, RTN1, RTN3, RTRAF, RUFY1, RUVBL1, RUVBL2, RXYLT1, S100A1, S100A11, S100A14, S100A4, S100A7, S100B, S100P, SACM1L, SAE1, SAMHD1, SAMM50, SAP18, SAR1A, SAR1B, SARS2, SART1, SART3, SASH1, SBDS, SBK1, SCAMP2, SCAMP3, SCAND1, SCARB2, SCCPDH, SCFD1, SCN10A, SCOC, SCP2, SCPEP1, SCRN1, SCYL1, SDCBP, SDF2L1, SDHA, SDHB, SEC11A, SEC11C, SEC13, SEC16A, SEC23A, SEC23B, SEC23IP, SEC24A, SEC24B, SEC24C, SEC24D, SEC61A1, SEC61B, SEC62, SEC63, SEL1L, SELENBP1, SELENOS, SEPHS1, SEPHS2, SERPINB1, SERPINB6, SERPINB9, SERPINC1, SERPINF1, SERPING1, SERPINH1, SET, SETD7, SF1, SF3A1, SF3A2, SF3A3, SF3B1, SF3B2, SF3B3, SF3B4, SF3B5, SF3B6, SFN, SFPQ, SFXN1, SFXN3, SGPL1, SGSH, SGTA, SH3BP1, SH3GLB2, SH3KBP1, SHISA6, SHMT2, SHPK, SHTN1, SIGLEC1, SIN3A, SIPA1L3, SIRT6, SKIC3, SKIC8, SKIL, SKOR1, SLC12A7, SLC1A5, SLC25A1, SLC25A11, SLC25A12, SLC25A13, SLC25A22, SLC25A24, SLC25A3, SLC25A4, SLC25A5, SLC25A6, SLC27A1, SLC28A1, SLC2A1, SLC35F6, SLC39A7, SLC3A2, SLC44A2, SLC4A1, SLC4A10, SLC6A11, SLC75A1, SLFN5, SLIRP, SLK, SMAP1, SMAP2, SMARCA1, SMARCA2, SMARCA5, SMARCC1, SMARCC2, SMARCD2, SMARCE1, SMC1A, SMC3, SMC5, SMS, SMTN, SMU1, SNAP91, SNCA, SNCG, SND1, SNRNP200, SNRNP40, SNRNP70, SNRPA, SNRPA1, SNRPB, SNRPC, SNRPD1, SNRPD2, SNRPE, SNU13, SNX1, SNX12, SNX2, SNX27, SNX3, SNX5, SNX6, SNX9, SOD1, SOD3, SORD, SOX14, SPAG6, SPARC, SPCS2, SPCS3, SPR, SPTA1, SPTAN1, SPTB, SPTBN1, SPTBN2, SPTLC1, SPTLC2, SQOR, SRI, SRM, SRP14, SRP54, SRP68, SRP72, SRPRA, SRPRB, SRRM1, SRRM2, SRRT, SRSF11, SRSF3, SRSF4, SRSF6, SRSF7, SSB, SSH3, SSR1, SSR3, SSR4, SSRP1, STAB1, STAG2, STARD10, STAT1, STAT2, STAT3, STAT5A, STAT6, STAU1, STIP1, STK26, STK4, STOM, STOML2, STRAP, STT3A, STT3B, STX3, STX5, STXBP2, STXBP3, SUB1, SUCLG2, SUGT1, SUMO1, SUN1, SUN2, SUPT16H, SUPT5H, SUPT6H, SURF4, SUSD2, SWAP70, SYK, SYNM, SYNPO2, SYPL1, SYT5, SYTL5, TACC1, TACSTD2, TADA2A, TAGLN, TAGLN2, TALDO1, TAP1, TAP2, TAPBP, TARDBP, TARS1, TARS3, TATDN1, TBC1D15, TBC1D9B, TBCB, TBL1XR1, TBL2, TBL3, TBX21, TBXAS1, TC2N, TCEA1, TCERG1, TCF15, TECR, TENM1, TES, TEX10, TF, TFAM, TFG, TFRC, TGFBI, TGM2, THBS1, THBS2, THBS4, THEM6, THOP1, THRAP3, THUMPD1, THY1, THYN1, TIA1, TIGAR, TIMM44, TIMM50, TIMM8A, TIPRL, TKFC, TKT, TLCD2, TLN1, TLN2, TM9SF2, TM9SF3, TM9SF4, TMCO1, TMED1, TMED10, TMED2, TMED4, TMED5, TMED9, TMEM102, TMEM109, TMEM165, TMEM205, TMEM245, TMEM33, TMEM43, TMSB10, TMT1A, TMX1, TMX3, TMX4, TNC, TNFAIP8, TNPO1, TNPO3, TNRC18, TNS2, TNS3, TOM1L2, TOMM22, TOMM40, TOMM70, TOP1, TOP2B, TOR1AIP1, TP53BP1, TP53I3, TPM2, TPM3, TPM4, TPP1, TPP2, TRA2A, TRA2B, TRADD, TRAK2, TRAP1, TRAPPC3, TRIM25, TRIM28, TRIM37, TRIM47, TRMT10C, TRMT1L, TRMT6, TRNT1, TRPM5, TRPS1, TSC22D1, TSEN34, TSFM, TSG101, TSLIG3B, TSN, TSNAX, TSR1, TST, TTR, TUBA1A, TUBA4A, TUBB, TUBB1, TUBB2A, TUBB4A, TUBB4B, TUBB6, TUBG1, TUFM, TWF1, TWF2, TXN, TXNL1, TYMP, TYW2, U2AF2, U2SURP, UAP1, UAP1L1, UBA2, UBA3, UBA5, UBA52, UBA6, UBAP2L, UBE2K, UBE2L3, UBE2L6, UBE2N, UBE2O, UBE2V1, UBE4A, UBQLN1, UBQLN2, UBQLN4, UBR4, UBXN4, UEVLD, UFC1, UFD1, UFL1, UFSP1, UGDH, UGGT1, UGP2, ULBP1, UMPS, UNC13C, UNC45A, UPF1, UQCRC1, UQCRC2, UQCRQ, USHBP1, USO1, USP13, USP14, USP15, USP26, USP32, USP39, USP4, USP47, USP5, USP7, USP9X, VAC14, VAMP2, VAMP3, VAMP7, VAMP8, VAPA, VAPB, VARS1, VASP, VAT1, VAV2, VBP1, VCAN, VCL, VCP, VCPIP1, VDAC1, VDAC2, VDAC3, VIM, VPS11, VPS13C, VPS18, VPS25, VPS26A, VPS26B, VPS35, VPS36, VPS45, VPS4B, VTA1, VWA1, VWA5A, VWF, WARS1, WASHC4, WASHC5, WBP11, WDFY1, WDR1, WDR11, WDR18, WDR33, WDR82, WNT3A, XPNPEP1, XPO1, XPO5, XPO7, XPOT, XRCC1, XRCC5, XRCC6, XRN1, XRN2, YAP1, YARS1, YBX1, YES1, YKT6, YLPM1, YTHDF1, YTHDF2, YWHAB, YWHAE, YWHAH, YWHAQ, YWHAZ, ZC3H12D, ZC3H15, ZC3HAV1, ZMPSTE24, ZNF207, ZNF358, ZNF394, ZNF572, ZNF577, ZNF616, ZNRD2
Column: 13073_2018_602_MOESM12_ESM.xlsx-tumor_signature-Unnamed_1
Caption: 1 and calculated protein-mRNA concordance across tumors or the adjacent non-cancerous tissues (Additional file **12**)  Tables S10. Concordance values (rho) for 5677 protein-mRNA pairs in breast tumors (n = 59). (XLSX 955 kb)

Genes (158): ACOT9, ADH1A, AHNAK, AHSA1, AHSG, AKAP12, ALDH1A1, ANP32E, ANXA7, ARPC3, ASAH1, AZGP1, BMS1, BRD7, C5, CACYBP, CALR, CAV1, CAVIN1, CAVIN2, CCT4, CCT6A, CHD4, CIRBP, CLIC1, COLGALT1, CPA3, CTPS1, DARS1, DCN, DDX21, DNAJC7, DNM1L, DSC2, EEA1, EEF1A1, EEF2, EHD2, EMC1, ENO1, ERO1A, FABP4, FBP1, FERMT3, FGB, FKBP10, FRMPD1, FSCN1, GAPDH, GBA1, GBP1, GLS, GTPBP4, HDAC2, HDHD5, HEATR1, HK2, HK3, HLA-A, HMOX2, HNRNPF, HPX, HSP90AB1, HSPB6, HSPD1, HUWE1, ICAM1, ITGAM, ITIH2, KARS1, KRT15, KRT16, KRT6A, LAMB2, LDHB, LMNB2, LUM, MAPT, MCM4, MCM6, MCM7, ME2, MFAP4, MICAL1, MMS19, MNDA, MSN, MXRA8, MYH11, MYL6, NASP, NAT10, NDRG1, NDUFV2, NLRP7, NRDC, NSUN2, OAT, OGN, ORM1, ORM2, P4HA1, P4HA2, PABPC4, PAPSS1, PARK7, PDIA5, PDIA6, PGK1, PGM1, PLOD1, PLOD3, PREP, PRPF19, PRPF3, PSMC2, PXDN, RAB13, RAB14, RAB1A, RAN, RBM8A, RPIA, RPS15A, S100A11, SARS2, SCAMP3, SELENBP1, SLC28A1, SLC2A1, SLC3A2, SMCHD1, SNCG, SOD3, SPTAN1, SPTBN1, SRRT, STAG2, STAT2, STAT3, STT3A, SUPT5H, TAP1, TAP2, TF, TNS3, TOR1AIP1, TPM2, TRAP1, TTI2, TUBB, TUBB2A, VDAC2, VPS26A, XPO5, YARS2, YBX1, YWHAQ
Column: 13073_2018_602_MOESM12_ESM.xlsx-TN_basal_signature-Unnamed_1

Genes (70): ACACA, AKT1, AKT2, ANLN, ANXA1, AR, ARAF, ARID1A, ASNS, ATM, BAX, BID, CAV1, CCNB1, CCNE1, CDH1, CDK1, COL6A1, CTNNA1, CTNNB1, EEF2, EEF2K, EIF4E, EIF4EBP1, ERBB2, ERBB3, ESR1, FN1, GSK3B, INPP4B, IRS1, ITGA2, KRAS, MAP2K1, MAPK1, MAPK3, MRE11, MTOR, NFKB1, NOTCH1, PARK7, PCNA, PDK1, PEA15, PECAM1, PGR, PIK3CA, PRDX1, PRKAA1, PRKCD, PXN, RAD50, RB1, RPS6, RPS6KA1, SCD, SHC1, SRC, STAT3, STAT5A, STMN1, SYK, TGM2, TP53BP1, TSC2, XRCC1, XRCC5, YAP1, YBX1, YWHAE
Column: 13073_2018_602_MOESM12_ESM.xlsx-TCGA-Supplementary_Table_S10-5_List_of_proteins_n_70_from_the_TCGA_breast_cancer_dataset_with_RPPA_data_for_the_correlation_analysis

Paper: PMC6276229 (part 2 of 2)
